Paper: PMC2777655
Source: Rummagene, which extracts columns of genes from supplementary tables. Genes are given as human symbols even where the study used another organism, and not in the table's order.

Column: v1.xml-Table_1-LDHGene
Genes (5): LDHC, LDHAL6B, LDHAL6A, LDHB, LDHA
